Paper: PMC4149926
Gene lists read by software from the paper's tables and supplementary files (Rummagene). Names were converted to human gene symbols, whatever the organism studied; row order is not kept.

Column: v1.xml-Table_1-Target_gene
Genes (16): BCKDHA CCL5 CCNE2 CDC42 H3-3B IL32 LGALS3 MICB NUCB2 RAB11A RAB5C SGSH SNAP23 TRIM28 VAMP3 ZFP36L1
